Source: Rummagene, which extracts columns of genes from supplementary tables. Genes are given as human symbols even where the study used another organism, and not in the table's order.

Genes (1972): IFT122, AMD1, LSM14B, GSK3B, C1orf52, TMEM248, CGNL1, SH3BGRL2, TMUB1, ZNF706, RND3, LRRC75B, PSMD3, SPATS2, LSM2, RBMX2, EMC2, CCDC127, MEIS2, DDX50, PDE1A, SPPL3, PPIL4, FOXF2, PSMD12, YY1, PBRM1, H2AX, COG6, TMEM68, TMEM258, EXOC3, CISD3, PLEKHJ1, PSMD7, CYBA, THG1L, MYG1, PPIL1, MACF1, PRKCE, AP1M1, HDAC3, IMP4, ABT1, PCM1, NUSAP1, SLC67A2, TES, BBLN, COX6B1, ZC3H12B, DDX17, CANT1, PPP1R7, DUSP7, PRKCSH, TLCD3A, ATP5IF1, BLVRB, NXN, UTP11, CLN6, VEZF1, TRIM4, SCN7A, AKAP13, CAMK2A, STAU2, DNHD1, ZNF41, OSBPL1A, AGPAT1, EZH1, MCTP1, CYB5D2, RAD51D, SRSF5, POLDIP2, DAAM1, RABAC1, SMC4, TIMM50, CALCOCO2, NDUFB3, C8orf76, C1QTNF7, CCBE1, TMEM50A, SPATC1L, NLRP1, TMEM14B, COPZ2, RTKN, SNRPD1, ZSWIM6, CREBZF, PRSS35, CIB1, ANAPC7, RBM43, SUGP2, ZNF180, KLHDC3, CORO2B, TMEM222, RWDD4, DYNLT3, USP48, ARID1B, MYDGF, GYS1, ACOX3, PIAS1, UQCRB, SSBP3, QSER1, MSRB2, UBE2L3, UNKL, NOP9, GAS2L1, ATP6V1C1, AKT1, NCKAP1, IFNAR2, ZNF263, NRGN, NENF, PRKRA, UPF2, SERINC2, TIMMDC1, THAP4, TICAM1, ZNF140, EIF1, ERP29, FTH1, PLEKHA1, KMT2A, MTIF2, YPEL5, COA1, UQCRFS1, INSIG1, TOP1, DDOST, PGD, FABP3, PI4KB, VPS53, KCTD2, RLIM, CIAO2B, TCF7L2, WDR11, HNRNPH1, IFT52, TRAPPC1, CEP350, NMRK1, CEMIP2, B3GNT9, EXOSC10, MRPL20, MRPS15, PLD6, CEP170, GLB1, GADD45A, MUS81, EBAG9, PACS2, RALBP1, HECA, PEF1, H2AZ1, ZFHX3, CHEK1, SHROOM3, MCTS1, PID1, BBIP1, ADIRF, MRPL45, GNAI3, AP3B1, HNRNPM, PSMD1, USP32, TBC1D22B, RNASEH2B, TTLL4, BBS4, LSM3, ZNF580, PAK2, KIF26B, ZDHHC9, S100A13, SLC25A25, UBE2W, ZNF428, GYG1, CCDC66, CCDC107, AMMECR1L, FBXO7, RAB1B, NDUFS2, DACT1, NUBP2, LMO4, PCLAF, CALHM2, PEX1, CTU2, CDK8, CDC37L1, RWDD1, TOMM20, MAPK3, USP36, UBXN7, SIVA1, PTPN14, GRAMD2B, MARCHF8, GGPS1, GIT1, RPL8, C1orf50, CDC42BPA, SCAMP4, CDKN2AIP, TM2D3, POLR2J, FAS, DNASE1L1, MED29, CKLF, OXSR1, ARPC3, CLSTN3, PACS1, ACSL1, ANO6, DYNC1H1, CAPNS1, STT3B, TLCD2, SLC5A3, UBAC1, ITGB1BP1, PHLDA3, TALDO1, NFRKB, FAM219A, OLFML1, C18orf32, ABITRAM, CREB5, R3HDM2, SHARPIN, ZNF765, TWIST2, ITPK1, TUBB4B, ZMYM2, PCNX4, ITFG1, SDCCAG8, BARD1, HLA-C, RMDN1, MMP14, EPM2AIP1, UGP2, POC1B, CDC27, NF2, PAFAH1B3, ILK, NABP2, EMP2, LYRM7, INHBA, LSR, OSBPL11, RAB6A, CCDC91, RAB8A, GDI2, MAFF, IER2, CEP104, LSM6, PTPN12, CPSF4, MT1M, RBM41, VPS29, ZNF518B, REX1BD, PLPPR2, PLEKHA5, COMMD5, MAP3K7CL, ADRM1, GUK1, SART3, TIMM22, TMED3, DAXX, SMIM14, SF3B2, GRINA, RPL17, BBX, GAMT, RXYLT1, KRT7, ZFP69B, UBB, ATP5MC1, VAMP3, TFPI, TADA3, TMEM97, CDKN1B, DYNLL1, C14orf132, CREB3L2, NDRG1, ZDHHC3, TRIM5, LUC7L, CHRAC1, WDR74, EHD2, TPST1, RAB30, USP47, FBXO9, POLL, PHLDA1, ERI3, PGAP2, UBA3, UBE2D3, FBXL12, SMG6, SLF1, GNG5, BTG1, MBNL2, SLC8A1, TBC1D20, MTR, FKBP15, SDC1, PARD3, PEX19, DGKZ, RBBP6, ORAI3, OXLD1, CERK, PLBD2, RAB11FIP2, FOXF1, TTLL7, COX19, FNDC3A, MRPS25, USP19, NOB1, COQ4, ZC3H14, VPS39, LTA4H, TPP1, PMAIP1, CAST, CLMP, LAMTOR4, RCN2, TMEM18, KMT2E, SGCB, PPP3CB, CYTH3, RAB11A, RAMP1, MORN4, MGMT, LAMTOR5, CHCHD7, GAK, DMAC1, COA6, LMOD1, MTUS1, H1-0, FN3KRP, SLC50A1, NDST1, CD320, UBFD1, ZNF81, GATB, STARD4, TMX3, SUMF2, SYNGR2, BRAT1, MRPS12, POLR2I, SNAI2, TUBGCP3, DOLPP1, BTAF1, MAGED1, FH, RNH1, SPG11, ALKBH2, NFIX, TMEM259, RAB3B, SKIC2, ZMYM5, PHF11, PTTG1IP, NME3, MRPS6, TTC39C, MARCHF5, ATF1, DUSP10, ZNF507, ARHGEF10, CD248, NAMPT, SOD3, BLTP3B, COQ2, MDFIC, NME4, IGF2BP3, ANKRD16, MBOAT7, FXR1, RPL21, RTL8C, ZNF205, TFDP1, BCAP29, SLC4A1AP, RNF121, ZNF575, INAFM1, INPP5B, DNPH1, ZZZ3, MPHOSPH10, SERP1, SCOC, LMNA, DNAJC24, LRCH3, PLPP3, IMMP1L, WDR70, MID1IP1, NR2F6, FAM120AOS, NDUFS5, BAG2, SNTA1, ZNF791, GABPB1, SREBF1, SFT2D1, TNFRSF1A, KMT5C, TTC7B, BRD8, FEZ1, ZBED11, DPM2, PARP3, ADAR, MDK, CCDC25, FAM204A, TFRC, ZBTB22, PTPMT1, SENP6, TMA16, PLD3, BAX, SEMA4F, GLDN, KCTD9, DDT, IQSEC1, PRPF38B, SLC38A5, DNPEP, KDM6B, DENND5A, VMA21, GAREM2, NUDT2, CHMP2B, GLE1, HEBP2, PHETA2, ZDHHC16, SKAP2, UBASH3B, KIF22, SRPK2, MED31, URI1, OPHN1, CYB5B, STARD10, DENND5B, HSDL1, TSLIG3A, SVBP, BTBD10, MAP1LC3A, DCTN5, PRPSAP1, RNF214, SPATA20, NEK1, SMIM26, CEP112, PPP1CC, PKIA, CST3, RBM15B, RAB31, UBP1, FAM89B, TIMM23, ASIC3, TMEM106B, CLN3, NPDC1, IGFBP3, IER5L, QTRT2, ARMC8, SRF, DCUN1D1, LSM1, FMNL3, SH3BP4, LYRM1, SLC36A4, FGF7, TRNP1, TIGD5, PRRX1, PTCD3, LAMB1, GRN, CLIP4, NDUFAF7, MANEA, ATP5F1D, FUNDC2, CD99, USP21, ARHGDIA, PEX11G, SYNE2, SCP2, RPL36A, ALG3, NDUFAB1, TAMM41, ARRDC2, LSM8, GNA11, ANXA11, TRPC4AP, TRAM1, FURIN, HMGB1, GGA1, ZNF544, ZNF865, MYO1E, HNRNPA2B1, NICOL1, POLR1G, MRPS30, DUSP14, H2AC6, BET1L, DTD1, MID1, GNB5, REV1, PRMT1, PEPD, NOP56, RNF168, ACTG1, SLC6A9, MYCBP2, GABARAP, MRPL51, DLG4, CSNK1D, COQ10B, MECP2, TATDN1, THOC2, TGFB1I1, NMRAL1, PTX3, CKAP5, CCDC6, TPRN, DNAJC5, ERCC1, STX10, ABCD3, TARS2, UBE2B, SNAPC5, MSL1, GM2A, SMC1A, NCKIPSD, MAP3K7, DHRS3, SLC4A4, ZNF35, IFT27, PTCD2, COL6A2, TSHZ3, KLF3, PRPF39, FMN1, RNF145, WTAP, HDAC5, MAN2A1, FBXO28, CFAP36, DERL2, IGHMBP2, MPDU1, MARK2, PDGFRL, MYPOP, SF3B6, FGFR1, TIMM17B, IFTAP, SEMA3C, RNF13, FUCA2, SCARA3, NKIRAS2, DHPS, WBP2, EIF4E2, BIRC6, PALLD, IFI27L2, MICB, CHPF2, LRRC41, TENT4B, WDR26, RPS24, UHMK1, LAMB2, TLN1, PEX14, TCEA3, USP31, GTF3C3, RBM4B, RRP7A, LFNG, DAAM2, RGS3, TSPYL1, CTTNBP2, SLC16A4, IMPDH1, INPP5A, SYS1, MSANTD2, SKA2, ATP5MF, GAPDH, MYL5, MRPS33, FANCG, WDR33, CHPF, ZC2HC1A, ARHGEF2, SMPD4, CBLL1, ABR, SCN9A, RFNG, RNF5, TMEM170A, EPB41L4A, RHEB, CHMP4B, P4HTM, CDC42EP5, ZNF347, RPL7, IARS2, TCERG1, SLC35B1, DSTYK, ZNF280D, FDFT1, RAD23B, ATP6V0B, TBC1D1, CCM2, CCND3, PTMS, FBXO21, CIAO2A, RNF19A, MED1, CES2, APPL2, S1PR3, ZNF827, GPR176, CRYAB, APH1B, PODNL1, IL6ST, TEPSIN, RPS7, HS1BP3, MRPL4, HOXB4, MRPS7, MPRIP, MAEA, VKORC1L1, TANGO6, COPRS, PTMA, NEDD9, SLC30A9, AP2S1, TRAK2, RNF10, ZNF136, GTPBP10, PROCR, SEPTIN8, RTF1, EPC2, CFH, RPL39L, TAF9, H2BC4, CEBPD, NARF, LMF2, HDIP1, HNRNPA0, KLHL5, NFE2L1, STAT5B, GLRX2, MAP4K5, TBC1D17, COX7A2L, ACVR2B, SKIC3, PHF23, TP53INP2, ADM, DRG2, AKR1B1, NOP58, CDK15, EMB, HPF1, ZNF660, SGMS1, TMEM60, HYAL3, NAT9, POT1, RPA3, TULP3, EYA3, SAP30L, COXFA4L2, EID1, POLK, UXS1, ADA2, MICU1, TSN, RMI2, FIP1L1, TBC1D2B, PPME1, NAV1, MIS18BP1, PRMT3, KDM5C, H2AC21, STK38, UGDH, ABHD8, SLC25A3, SAP18, TTF1, MARCHF2, ECT2, TSR1, UPRT, RPL41, MTIF3, PDIA4, SLC11A2, IARS1, DENND2C, ARPC4, TNFRSF10B, SNX1, POLR2L, AFAP1, ZBTB35, PWWP3A, ZCCHC10, NCOA6, DNASE2, SACK1G, PPP4R2, ZFP36L2, ZBTB7A, RBM25, BRAF, HIPK3, CAPG, PKM, PGM5, TMEM47, TEAD2, PSMB1, SMTN, MAST4, KIF3B, ID2, PYCR2, SMURF2, ADAMTS12, TIGD2, BRIX1, UBE2F, AMOTL1, FAAP100, SNX18, ANKRD13D, KAZN, CCNT2, TNFSF4, NMT2, AKIRIN1, RPL28, UQCC2, YIPF1, ZFYVE21, YIF1A, GOLGA2, RNF26, NET1, MEA1, BCL6, SUN2, ST3GAL1, NMT1, ZNF200, SNRPB, BRWD1, SH3D19, BTN3A3, TWSG1, ZDHHC18, IL32, AHDC1, RNPC3, SMARCE1, ABL1, STIM2, CNOT7, FGF10, EPB41L2, CCDC12, FSCN1, AXL, PNN, TSKU, AFMID, PHF14, KCTD7, DTD2, ZNF621, TRPM7, RGS2, COPS3, NCLN, STK16, PTGER2, EFEMP1, EIF5A, TMEM138, DDX11, INPPL1, GLIPR1, GLUL, EVI5L, AGAP3, LLPH, HIPK2, YWHAQ, EVA1B, PPP1R37, TCEAL8, POLR1E, CRYBG3, EPN2, SKI, CREBRF, COX5B, ZNF830, CST6, MRPL42, SLC38A6, LPAR1, PIGP, VPS28, CTCF, NBAS, VIRMA, C19orf25, PYGO2, TMEM219, LIAT1, EIF2AK2, ZNF121, GGNBP2, BOK, WWC2, NT5C, TSNAX, ICAM4, ZNRF1, ITGB5, CRIP2, GBP3, PPIC, C12orf76, MTAP, ACVR1B, HSPA12A, FNBP4, NMD3, QKI, NCOR1, TCF20, RPS6KA2, PHF12, STOX2, TMTC1, DDX6, UTP14A, CCNQ, VOPP1, BCL2L13, KIAA0319L, LDAF1, HSDL2, MFAP4, NIT1, SECISBP2, C1orf53, SAV1, THRB, SLC40A1, SSH2, ITGB3BP, U2AF2, TMEM120A, ISY1, UQCRH, PSMD6, GPATCH1, SURF4, CDH11, CFAP298, UBE2Q2, PIGV, LTBP2, UBN1, IDH3G, RPS28, DHX29, ARB2A, RELA, SURF1, RB1, IP6K2, PPP2R5E, SH3BGRL3, RO60, GNAQ, RSF1, WIPI1, MAP4K2, ZC3H7A, CD2AP, SEC22C, BAD, ATP1B3, METTL26, RER1, FMNL2, PKP4, BFAR, RRAGA, SLC25A28, MGST1, DCLRE1A, ACTR3, RNF25, CAMTA1, SNX16, CREB3, CSTB, SMAGP, CDKN2C, TERF2, TFE3, MFN2, METRN, MGP, BICC1, MRPL24, VPS33B, NFIB, WASF3, CXXC1, ELOVL5, DGCR6L, RNF32, PLP2, WWC3, RCC2, TMCC1, DMWD, SELENOM, LRRFIP2, AHCY, NPRL2, AP2A1, SUCLG1, PPP1CA, VTA1, NUMA1, PDXDC1, CDA, EFNB2, NAGA, ZYX, AHCTF1, SNRPF, CACYBP, SSR4, MLST8, MED27, GET3, DDX60L, PLEKHA4, SAMD4A, KIF7, UST, ARIH2, ETFRF1, DDX39A, BCS1L, TOP2B, PBX1, SGCD, ABL2, NIFK, CLTCL1, DDX18, ATP6AP1, RTL8A, SLC30A5, PML, PCMTD2, MAPK10, PINK1, YEATS2, SLC12A2, RHOC, ZNF76, STEAP2, ZNF195, TMEM50B, TMUB2, MTRF1L, LMBRD1, SGIP1, LAPTM4B, LOX, SOS2, RFX7, TSLIG2, RAB40B, SLC25A14, KIF3C, POLR1D, CEP20, HADHA, TIMM13, CAPZA2, ANAPC16, ZSWIM7, CRAT, ARFGEF1, GLIS2, PKIG, TMEM204, MTPN, PHYHD1, POLR2C, CAMLG, HSPB7, RNF150, EML2, SLC48A1, RBBP7, EMILIN1, TPM3, SSBP1, ZNF91, VAMP7, ENC1, SLC30A7, GLT8D1, NFKBIL1, ENSA, WDR48, EGR3, NONO, SELENON, UBR2, FAP, TCEAL3, PKD1, LIMS2, RBM28, DAB2, YIPF6, CUEDC2, AATF, SUPT16H, IMP3, TMEM134, SRP14, NSD3, TMEM179B, FSTL3, PYM1, CLIP3, SREBF2, GMEB2, GPX3, CD99L2, DYRK4, SLC1A5, IFT20, USP18, SRP68, DDX59, SHPRH, PTDSS1, UBE3C, H4C8, SLC26A2, BEX3, CPPED1, BNIP3, NAT10, DCAKD, ECI2, MANBAL, STARD5, PARVB, IMPACT, RAB5A, SMAD3, PDCD10, HNRNPK, ZNF721, TFPI2, PXK, DAPK3, FAT1, PKD2, ZNF277, MLLT11, S100A10, PRR14, SMG9, NT5C2, TP53BP2, JAZF1, WASL, MLH3, ETS2, KCTD20, C1QBP, LZIC, PUM3, SUCO, DEF8, TOPBP1, ITM2B, EIF1B, NCS1, VDR, KCNK6, PDGFRA, CAVIN3, STK17A, LRIG3, TGS1, C15orf40, UBL7, MAPKAPK2, SRSF2, RPGRIP1L, EIF4G3, SRRT, TIPARP, PEX6, CSKMT, HOXB6, CREBL2, ZKSCAN5, SSR2, METRNL, TMEM123, TXN2, SPRED1, MGLL, LCLAT1, DST, ZNF354C, STXBP1, HMGCS1, CCNK, CHIC2, SRD5A3, EVI5, MIGA1, PFKL, SLC39A10, MGAT1, MICA, ZNF511, DGKD, CEP55, PTGES, UQCC3, SUN1, DTX3L, CHCHD1, TERF1, PLEC, ADISSP, SNX27, NDUFAF1, NTPCR, SAT1, TRERF1, EIF3M, DSE, SLC25A1, CTNNB1, ECPAS, WDR82, MRPL33, ARF1, BUD31, ATXN1, OSTC, PSENEN, GOSR1, DKK3, ZMYND11, TTLL5, YIPF3, NUDT16, PHF20, CARM1, ACAA2, VASN, COL8A1, TIGD7, RDH11, RLF, AGBL5, ERCC5, ZFYVE16, ABRAXAS1, SRP72, GSTZ1, CCNG1, WDTC1, CEBPZ, DEPP1, ATP13A2, NSUN3, PTDSS2, BLOC1S2, RSL24D1, COPS8, RPS19BP1, TTC38, METTL25, NFX1, NFIA, NDFIP2, CDS2, JOSD2, TBC1D22A, MACIR, TM7SF2, SUB1, PLSCR4, SH3RF3, TMEM41B, TNFAIP1, MARCKS, ZNF609, KPNA4, ARMC1, HNRNPA3, PXN, YIPF4, EPS15, ZNF471, MCUR1, EXT1, MCFD2, RPL36AL, GCAT, SPG21, SYNC, GRK2, C19orf53, CDK4, DCTN2, MGARP, TSC22D4, EFCAB14, ERLEC1, GNPTAB, NR1H2, SRFBP1, RPS11, NDUFC2, APOLD1, NSRP1, MAFG, PTEN, FAM117B, C2orf69, NDUFA2, PRR5, GALNT7, KIAA0753, ZNF383, RPL9, AMMECR1, TMEM37, NTAQ1, FAR1, PIAS4, SLC4A2, PRXL2C, E2F7, UBALD2, CPSF7, RAVER2, FAHD1, PHPT1, IQGAP1, MRPS11, APEX1, DAD1, PHYH, MRPL23, ACSL4, THUMPD3, FXN, ELK3, EIF4EBP2, SYNJ2, TXN, WIPF1, SORT1, RNASEH2C, PCGF2, AGAP1, LDB1, NEMP2, ZFTRAF1, PTOV1, DOK1, PRKAR1A, DCAF17, TCF7L1, RAD23A, RAB29, ZHX1, SSC5D, RPL7L1, LARP6, VAT1, PPIG, TCN2, MAPK6, CXorf38, NDUFC1, HSPE1, SMIM29, DAZAP2, AKR7A2, NAGPA, COXFA4, SOCS5, ARSJ, HMBS, PRXL2B, PXMP2, OSBPL10, LDLRAD3, MBTPS1, ATG101, BRD7, FDX1, MARVELD1, ARHGAP21, THRA, HS2ST1, DHX35, ASCC3, NEK6, ITGB8, ZNF219, PDE4C, MIDN, POU6F1, NOPCHAP1, RAB5C, EIF2AK4, ANTXR1, CERCAM, WNT5B, NCBP3, CEP290, B3GALT4, SIGMAR1, KITLG, CSNK2A2, FAM131B, INPP4A, PDLIM1, SNRNP27, IGFBP5, SEC11A, DDA1, ERCC8, RPS15A, CCDC174, MTA2, ZKSCAN2, MAX, EVL, CMIP, KIF20B, ZKSCAN1, NCEH1, TCTN1, PLPP4, RIOX1, HCCS, TMEM62, DCAF10, USP11, CERS2, NDUFS8, SYNRG, MRPL12, FLNA, SERPINB6, GPR173, HMGN3, RAB4B, TMSB4X, PHACTR2, PCED1B, GPRC5B, LGALS3BP, TSPAN5, PSMB5, ATG2B, RHOJ, PRKAG2, MMS19, MCM8, PIK3CB, PPP2R5D, PCBD1, CNPY2, VAMP4, ATP2A2, TXNRD1, SDF2L1, TPX2, CSNK2A1, PHF6, CDC42, TRIM24, DDX49, TNIP1, MFF, SLIRP, GTPBP6, ZNF34, ZNF503, CCDC80, SH3RF1, EBPL, RNF187, SLC25A37, RNF130, RSAD1, FAM20C, LTBP3, DHX9, MIS18A, TTYH3, ARHGEF12, PSKH1, RECK, SELENOO, CELF1, MTREX, HSPB6, SHLD2, PCDHB2, ABTB1, PDE5A, KALRN, VPS51, NUMBL, ARL5A, MMADHC, IRAK4, AP3M1, DGLUCY, EML1, HPCAL1, TMEM11, MTMR4, YEATS4, DCAF6, ZNF584, OSBPL3, GBF1, CEP120, PRKAG1, ALKBH4, EIF3I, JPT1, FAM3A, KIAA0232, ERN1, PIK3CD, CYP20A1, CTDSP1, HS3ST3A1, KCTD3, HERPUD2, DHX15, COX7A2, CWC22, FAM217B, APBB1IP, FMOD, CDC73, AP2B1, RILP, GYPC, BRD10, RANBP9, SETD1A, AHSA1, GPR108, RHBDF1, HDAC11, RC3H1, CHCHD5, CADM1, USP40, GSTP1, EAPP, CCNG2, IRF2BPL, CALM3, FLCN, EP300, EWSR1, SDHAF4, HCFC1R1, MSL3, TRO, TMTC3, SMN2, SLC44A2, AIMP2, MYO19, KHDRBS1, S100A6, PHIP, TZMP1, TSC1, ZNF292, LRRC42, NT5C3B, TMX4, SOX12, GGA3, BOD1L1, STK25, PFDN1, NECTIN1, IFI35, GAB2, CTSF, MTSS1, CMC2, HMOX1, OGFR, POLR2G, MAP4, TMEM87B, MAU2, MLXIP, PPP2CB, CINP, GPANK1, MRPS18B, ZMYND19, COX11, UROD, ILRUN, ZNF770, SMU1, HCST, NR1H3, DBI, BAALC, PSMA7, ARL16, ZDHHC6, ASB8, EME2, SFMBT1, KLHDC10, MOCS2, FNIP2, TANC1, NOL10, ZFP36, ATXN2L, TOB2, DNAJA1, ASPH, TRAF7, STC2, PFKP, KMT5B, RBM27, PCDHGA10, DAP, SEPHS2, HOXC6, TAF1D, SCX, UBE2Q1, TXLNA, SEC11C, HNRNPR, EDNRA, INHBE, PHC2, CEBPZOS, SMG1, XRN2, GOLT1B, ZCCHC9, PEX11B, MRFAP1L1, IFT54, LHFPL6, PDZD8, RPS3A, RPS8, CCDC102A, NLGN2, MAST2, TTC17, MYL12B, HIVEP1, SLC25A26, BTBD7, PTPN9, MARCHF7, EPHB4, CMBL, DDIT3, CCNL2, RBM23, SEC61G, CARHSP1, ZNF234, TGFBR2, HAUS1, MRPS18A, HEATR5A, KDM5A, GSS, RNF112, GLYR1, NDUFB4, JAK1, SLC25A51, SNAPC2, MRGPRF, CA12, WASHC3, CDKAL1, YME1L1, RPL5, IFT22, CREB3L1, METTL14, PCGF5, FPGS, POP4, TSC22D1, HNRNPC, SLTM, ATXN7, CDC42BPB, MZT2B, TMBIM1, CNOT4, SAMD4B, HOMER3, COX7B, MYO10, UQCRC2, GNB2, DNAJC19, BCKDK, RBM8A, TRIM13, CRTC3, FBLN5, HECTD3, CMTM6, TESK1, DNAJC4, MZT2A, AK2, NAA10, CNP, TMEM242, CARF, CCHCR1, EFL1, HPS1, COX14, PSMD14, EPN1, HSD17B12, NRBP1, AMOTL2, SIRT1, PHF19, ZNF668, APEH, FAT4, RPRD2, PSME4, DGAT1, EPHB6, RAD21, VSIG10, BMP2K, MICU3, NCOA4, KCNMA1, TET3, DVL3, SLC43A3, NSD1, FBXO17, BCOR, TRIM28, CNOT9, NDUFB5, RYBP, TAX1BP3, THAP1, TCP1, IFNAR1, CNPPD1, GTPBP4, RUNX1, PLA2G12A, C19orf12, EDEM3, SGF29, CASP4, PHF10, FARSA, LAPTM4A, ZNF562, XAF1, AUP1, LSM7, TOR4A, FAM171A1, ZNF395, DAP3, RPL37, SMIM19, RPS9, TMEM165, MIB2, PTP4A1, PRPF31, USP34, GRAMD1A, MTFMT, MTMR2, HTRA2, RNF141, CEP85L, RABGAP1, MRPL47, MORF4L2, NDUFAF8, THOC5, UBTD1, SNRNP48, AURKAIP1, BMERB1, GNPDA1, CNOT11, MYD88, TRIM8, SH2D4A, TPRA1, ERGIC3, FBXO22, LACTB2, INO80E, COX5A, UBLCP1, HRCT1, PPP1R15A, PANK3, CDC16, SNX17, VGLL4, JADE2, RIPOR1, SEPTIN10, NDUFA11, PUS3, FKBP8, SOCS3, ZNF629, DDAH1, REV3L, PARP6, CYB5R3, LENG1, ANKRD26, UPP1, ZNF688, FRA10AC1, SERAC1, SIX1, BCCIP, SMO, NDUFA8, SMARCAL1, LURAP1L, EEF2K, H1-2, NIP7, FEM1C, ATP5F1E, ARID4B, RUNX1T1, RIPK2, FLYWCH1, THAP5, HDAC2, SYNGR1, DDX24, CCNB1IP1, TMEM141, TUBA4A, ZBTB38, CISD1, ICA1L, APBB1, BECN1, PDE4A, DCAF16, PCGF3, FAM50B, MPI, SMARCA1, DDX55, EEIG1, CEBPB, CCSER2
Column: jciinsight-8-167566-s086.xlsx-Others-mRNAs_that_were_not_Monosome_Polysome_Shifted_or_Stable_n_2114
Caption: Supplemental data set 4

Genes (1023): GOLGA6L6, SEC13, SPECC1L, NUCB1, PAFAH1B2, RPL4, PPP3R1, UFM1, CASP3, HYI, STUB1, TNS1, RRP1, CMYA5, AHCY, ABCF2, EEF1B2, OTUB1, ZNF207, CKAP4, HGH1, TIMM44, FKBP11, HDLBP, PTMS, EIF2S2, ARCN1, HERPUD1, SNAP23, TGFBI, TXNDC9, FUBP3, CCNDBP1, YBX1, LAMC1, RDX, UFD1, NAPA, YAF2, TAX1BP3, AKR1C3, PSMD2, HSP90AB1, DYNC1LI2, PABPC4, FUBP1, P4HA1, NARS1, SHMT2, NPEPPS, STK39, YWHAH, CNN3, BNIP1, BID, CTNNB1, LDLR, MCFD2, TRIM32, CHP1, TSSC4, GCN1, HBS1L, RAB18, SERPINE1, CDC37, PPIB, FKBP1A, AKT1S1, STIM1, CTHRC1, RPS6, SIRPA, REXO2, REPS1, NUCLEOLIN, DNM1L, DENR, ZC3H15, ABRAXAS2, TJP1, RAB1A, EEA1, SERPINH1, GOLGA3, HSP90AA1, RPL38, GTPBP4, CANX, AFF1, EIF5, EHBP1, HM13, ADPRS, MTHFD2, G3BP1, PSG5, TM9SF3, NDUFAF4, CCDC43, GIGYF1, NUDC, ATP6V1F, SAR1A, PEA15, VASP, GOPC, S100A11, EIF3A, HNRNPAB, DAG1, PDLIM7, SAMM50, YWHAG, SSR4, PPP1R14B, SERBP1, APIP, RPSA, PSAT1, TRIP4, COG2, TIPRL, PDLIM2, ERC1, CCT8, BCAP31, ELN, AIMP2, FKBP10, MAP1LC3B, SSR3, NEDD8, SLMAP, TAGLN2, RPAP3, BASP1, ITGA11, BTN2A2, MXRA7, SORCS2, GFUS, SZRD1, TMEM263, UGGT1, PRKAA1, HRAS, COMMD8, PPP2R1A, NTM, RBM3, RAB32, CAND1, PAF1, HMGCS1, RUVBL2, COL3A1, COL5A1, RPS10, CALR, NEXN, BET1L, TXNDC12, SH3GL1, TXNDC5, PAFAH1B1, MAP4, FBN1, GLS, EIF2A, YBX3, TPT1, LEO1, S100A13, NAP1L1, NAPG, PSMA6, TPM4, TBC1D10A, EIF5A2, RAB2A, METAP2, RPS20, EVA1A, RPL22, TPM2, TSG101, DUSP3, PAIP1, PPIA, P4HA2, PARK7, IGFBP7, SYNCRIP, HMGN2, G3BP2, CDKN1A, SFPQ, CHMP5, PSMD8, PCBP2, SNX12, PURB, PGM3, SLC3A2, TGOLN2, CSPG4, COL1A1, GIPC1, EIF4B, LNPK, NHP2, MYH9, ACTBL2, ALDH1L2, PDIA3, GOLGA4, EZR, ATP6V1G3, ARFGAP2, SF1, PSMC2, EIF2S1, UFL1, ACBD3, SEC31A, PARVA, LRRFIP1, GRPEL1, MRPL48, CLINT1, SNW1, SAR1B, NACA, DARS1, STRAP, EIF1AD, SEC23A, STARD3, RTN3, AMPH, PLXDC2, RALY, PGRMC2, COPB2, SNF8, IFI16, RBM4, USP15, KLC1, COL7A1, HSPA8, PALM2AKAP2, PAK1, YLPM1, RAP1GDS1, GCC2, ABCF1, DAPK3, DDX3X, NLN, DNM2, RPS13, DVL2, SPECC1, COPA, FGF2, NME1, ERP29, RAB21, RAB3GAP1, PLAA, BSG, CDKN2A, MRC2, PTK7, BCL10, EIF2S3, JUNB, CSRP1, SRP72, RRBP1, PLIN3, RPL23, PAWR, NLRP2, LRRC59, ERP44, HABP4, SDC4, SNX1, BCAT1, BSDC1, CNN1, PSME3, CMPK1, SNRPD2, CDH2, GPX8, CCT7, RPL36, FLNB, STX7, HSPB1, RBM14, PSMC1, MTHFD1L, CCDC86, LEMD2, RPL23A, UBFD1, NDUFS4, RABEP1, PFN1, DFFA, STAU1, COL6A2, RNF185, SRA1, MPST, DNAJA2, RPN1, DRAP1, SORBS3, SETD7, RPN2, RALA, ARHGEF1, PMM2, ABHD10, NDUFS6, PRDX1, PRDX4, PFDN2, SSB, APOL2, POLR2E, EPHB2, SSR1, AVEN, GDI1, EIF1AX, PRRC1, GRWD1, RBM39, KIF5B, GOT1, BLMH, MAP2K1, TRAP1, DYNC1I2, PCBP1, PRR14L, MYL6, DDX5, PSMA2, RPL37A, EDF1, CLCC1, AGPS, SARS1, GORASP2, ETFA, CALD1, GPALPP1, PSMC4, KPNA2, SEC63, LAMP1, PDIA6, GOLPH3, CLPTM1, ILK, ITGA5, MESD, LSS, SMAP1, KPNA1, PABPC1, CHMP2A, HSPB8, FERMT2, FNTA, ITPA, PYCR1, RRP15, ATP6AP1, WDR44, RPL6, STX12, CNN2, HERC4, PLOD1, PGLS, PRNP, BUB3, ZNF428, PCMT1, CDH6, EFTUD2, DIAPH1, PHGDH, BORCS5, TFG, VPS25, TOM1L2, LMAN2, OCIAD1, PDLIM4, ZEB1, MAGED2, PPP2R1B, EPS15, PPP1R18, P3H3, TNRC6B, FAU, C12orf57, TOX4, LMAN1, RGS10, ENDOD1, VAMP2, SBDS, BAK1, ZFP36L1, GAPDH, RPL29, MARS1, SEC61B, ACP1, IGBP1, TMX1, PDCD6IP, SEC22B, RILPL1, COPB1, ARHGAP1, UBE2Z, HDAC1, LGMN, OR1M1, CHCHD6, PIN1, CCDC47, FSTL1, SH3PXD2A, TBL2, SGTB, LRPPRC, HMGA1, CCNE2, RPS29, PPIL3, PLOD3, FKBP14, UTP14A, THBS2, PLOD2, PSMA1, PCYT1A, SPATS2L, MPZL1, PPM1A, STAM, COPG1, CYP51A1, GIGYF2, HNRNPA0, DNAJC3, DDRGK1, CTTNBP2NL, RPS3, ARFGAP3, LMCD1, GLIPR2, WDR12, SPART, CNOT12, PSMB6, DYNLL1, ARL1, TXNL1, UPF1, PACSIN2, PDLIM3, EMC2, SGCB, GALNT2, OPTN, CLTA, ILF3, STAM2, TWF2, NPM3, SYNGR2, OLA1, NME1-NME2, DDX1, RPL22L1, SKP1, MANF, PPP4R3A, SNX3, SRSF3, RPLP0, ATXN2, UBE2J1, ENO2, RHOG, DCTN1, ITGAV, CRTAP, ACAA1, IKBIP, RPL24, RAI14, TNC, ACP2, PSMD11, CSRP2, SYAP1, BZW2, PSMD4, CEP41, SPCS2, DNAJB11, USE1, GPKOW, RPL31, AARS1, FHL2, LRRC15, FAM50A, ATXN2L, SCAF11, NECTIN3, RPL32, CARS1, CFL1, PSMD13, RTCB, EPRS1, BCAN, EMC10, PRRC2C, FKBP7, NUCB2, CCN2, UBE2N, SEC24D, LASP1, TEX264, CLIP1, GMPPA, ARF4, IRGQ, RPS25, KPNA3, ANXA5, HSPB7, GLG1, UPRT, BICD1, VPS37C, SPAG17, GFPT2, HSPA9, MYL12B, TUBB2A, UBAP2, SNU13, NACAD, GSPT1, CTNNA1, NIFK, TARS1, SND1, ENG, GOLGA1, HSP90B1, EIF3J, PCDHB1, FKBP2, ACLY, USP7, CLTB, STK24, EEF1D, RPL26, CWC15, RCN1, RPS14, SRP9, DDAH1, PDCL3, DPYSL3, KLC2, ATP6V1E1, CRADD, GRB2, PRPS1, CTNND1, COPS4, TSLIG3A, RPL35A, CD2AP, SLC7A5, BOD1L1, YARS1, FKBP9, EIF4H, COPS5, EEF2, MSRB3, FN1, EIF3K, PDAP1, IPO5, ALDOC, CTIF, CSNK2B, SRP19, TMED4, SRPRB, PPP1R2B, PLCH1, NTMT1, CCDC88A, NCSTN, IAH1, COL6A1, PSMA5, PCK2, HSPA13, TPM1, RPL27A, SRM, EIF3G, FKBP3, RPS21, USP14, DDOST, PELO, UBE2K, TMEM9, PXN, ACIN1, EIF3B, FAM114A1, EIF5A, NUDT9, EIF4A3, DYNC1LI1, CEP170, TLN2, DCK, SNX4, BLVRB, CCT6A, RPS9, FHL3, BPNT2, TCEA1, RIC8A, IMPDH2, MSN, ANXA7, VARS1, ABCE1, BTF3L4, HSPH1, SNRPF, SPATA18, CCDC9, CTPS1, TMED7-TICAM2, KRTCAP2, ST13, TUBB3, UBA5, STRN4, CALM3, U2SURP, ARFGAP1, ZYX, HOOK3, SLC29A1, PPP1R9B, RBMS1, ASNS, DMAP1, CNPY3, PEX5, EIF3F, REEP5, PRDX5, MEMO1, FAP, AK1, GSTM5, XPNPEP1, DBN1, CDC42EP1, HSPA5, RCN3, CAP1, SRP68, ENO1, TBCA, ITGA1, ASCC2, UAP1, SDHB, KARS1, GNAQ, SLC39A14, PHB2, CLCN5, PRDX6, CSDE1, DDAH2, FAF2, CDK5RAP3, TGFB1, COL6A3, CALU, MAPRE1, LUZP1, ALDOA, ALDH1B1, FHOD1, PGK1, COPZ1, IPO7, MYL9, RPS26, B4GALT5, EIF6, HGS, EIF1, DLG1, PSMD7, ARMC6, LAMA1, CCDC8, RAB23, SERPINE2, LIMA1, GFPT1, CCDC50, GOLGA5, CDC34, CYCS, PPP5C, RFLNB, GLO1, SNX8, VAPA, PURA, PPP2R2A, SLC1A4, SH3GLB1, BTF3, UGDH, MAP7D1, VAPB, TAGLN, RPS18, KHDRBS1, LAP3, LARP1, TMED10, LIMS1, MBD2, RCC1, GMPPB, TXNDC17, GOSR2, EIF5B, RPL14, EMC7, SELENOF, CAPRIN1, TRAPPC3, PXDN, TMED2, POLR2C, RPL18, RPL7A, CUX1, ARL2BP, RPL13, ACTN1, GCLM, THBS1, TUBA1A, KTN1, DCTN5, TSC22D2, TMOD3, ATAD1, CDC50A, ESYT1, PTGES3, PPP1R12A, PSMC5, KPNA6, GOLM2, PALLD, ATG3, STX18, HMOX2, GOLIM4, FAM177A1, MYBBP1A, USO1, OS9, PWP1, TTYH3, SGTA, ARFIP1, UBXN1, PDCL, ETF1, ACSL3, COX17, ZPR1, COMMD1, RPS27A, VTI1A, P4HB, CHMP6, TMF1, PGM1, ALDH18A1, EEF1A1, EIF4A1, MSMO1, PRSS33, TOM1, EXOSC4, PROCR, SLC39A7, IQCM, AIMP1, ARL3, PRRC2A, RPL35, CCT5, RASA1, EPS15L1, DNAJB4, RPL15, UBA2, HIP1, RAB11B, RPL10A, SRPRA, TMED1, ZNF34, STX5, ATL3, TOR1AIP2, HYOU1, PRP4K, GABARAPL2, COL5A2, GRSF1, UCHL1, CSDC2, NOMO1, UBL5, ATOX1, NRDC, PPP6R3, ECH1, PLS3, PSMD9, RABGEF1, NAA10, EIF4E, NHERF2, HSPA4, RPS2, NUFIP2, CBFB, NIPSNAP1, ACOX1, COL1A2, RPS19, PRKAR1A, ATP5PB, ZC3HAV1, PSMC3, NRBF2, TUBB6, UBE2M, IGF2R, PSME3IP1, EIF4G1, SEC24B, YWHAB, AKR1A1, PSMB2, ELOC, EBNA1BP2, ANXA2, YKT6, COMMD4, C1orf198, COL16A1, RSL1D1, NECTIN2, RPS28, PSMB7, BGN, YIPF5, SSU72, LMO7, STIP1, DCUN1D1, TMED9, NR5A2, UBE2V2, ACTN4, VCAN, GOSR1, PDLIM5, CZIB, RPS5, LRRC47, UBE2R2, CLASP1, LSM14A, GLRX3, PRAMEF12, M6PR, ADSS2, VASN, SRP54, EIF3H, ITGB5, ARF3, VPS37A, PIN4, DBNL, ISOC1, PSMA3, LRP10, LTBP2, RBMS2, FAM3C, CDV3, COPS8, VCL, SMTN, PSPH, UBQLN4, NAGK, SDF2L1, PPP3CA, RPS4X, ATRIP, HINT1, CCT2, RECQL, SPOPL, RTRAF, CLIC4, DSTN, GARS1, UBA6, RAB6A, OXSR1, P3H4, ELOB, MTDH, COPE, RPL12, THRAP3, DNAJB1, DNAH10, PPM1G, YIPF4, PRKAR2A, DPM1, GALK1, GIMAP6, GMFB, RSU1, POLR2H, CORO2A, LRP1, EEF1G, TMEM59, PDGFRB, QARS1, PICALM, SUGT1, TPP2, NSMCE2, GART, UBE2A, SERF2, RANGAP1, CDC42EP3, DNAJC9, CCT4, DDX21, RPS12, MBNL1, UFC1, VTI1B, SPARC, GSTO1, BPGM, PSMC6, RNF114, P3H1, MRPS34, PRRX1, CNOT9
Column: jciinsight-8-167566-s087.xlsx-Protein-Ups-Unnamed_2
Caption: Supplemental data set 5

Genes (156): PLOD2, PPIB, COL6A3, TBL2, KPNA3, HSPA5, NRBF2, CKAP4, HDLBP, EMC7, RPN1, ATP6V1E1, PGM3, LGMN, FKBP2, SLC1A4, TGFB1, MYL9, SERPINE2, TNS1, SNF8, RPS14, SERBP1, CMPK1, TCEA1, SGTB, RPN2, UBE2K, DDX21, SEC24D, YARS1, ACLY, ABHD10, LMAN1, LIMA1, TAGLN, PAWR, UCHL1, RPS6, TMEM263, IGFBP7, TARS1, TUBB6, IKBIP, PWP1, MRC2, NME1, FKBP14, PXDN, SYNCRIP, CAP1, SRP54, ITGA11, HSPA9, PDIA6, TGFBI, VAPA, PYCR1, PLOD3, DPYSL3, PLXDC2, SERPINE1, DLG1, PDLIM4, RAP1GDS1, ALDH1L2, UBE2J1, P4HB, NUCB2, PLAA, ALDH18A1, COPB1, CARS1, CTIF, YWHAG, EIF2S2, P3H4, COL7A1, LRRC59, EPRS1, SERPINH1, SHMT2, SPARC, EIF3J, GLRX3, RTRAF, SPECC1, PRKAR2A, ELN, PPP1R14B, MAP7D1, RCN3, EBNA1BP2, SEC63, EPHB2, COL1A2, SRM, GARS1, CANX, GOPC, HM13, COL16A1, PCK2, PSMA3, EIF3B, ASNS, VASP, UBE2M, BCAT1, FAM3C, MTHFD2, ANXA2, SARS1, UAP1, UGGT1, TPM1, TM9SF3, LMCD1, UBE2V2, COL3A1, CDH2, HNRNPAB, P4HA1, CTPS1, GFPT1, PLOD1, YIPF5, FERMT2, AGPS, RDX, NTM, MYBBP1A, RAI14, SCAF11, SLC3A2, RRP15, BGN, PRDX4, P4HA2, FHL3, CNN3, BLMH, FSTL1, CCT5, P3H1, CYCS, COL1A1, GLS, LMO7, JUNB, G3BP1, HSP90B1, SSR1, ADPRS, ENO1, GRB2
Column: jciinsight-8-167566-s087.xlsx-Group_1-Unnamed_1
Caption: Supplemental data set 5

Genes (154): TMEM263, UBE2V2, ANXA2, PWP1, TARS1, CARS1, P4HA2, FSTL1, P4HA1, LRRC59, TBL2, VASP, RPN1, IGFBP7, PLOD2, JUNB, MRC2, CMPK1, GRB2, RAI14, P3H1, ALDH18A1, HDLBP, EPRS1, CAP1, ADPRS, PLOD1, EIF3J, SERPINE2, MYBBP1A, HNRNPAB, P3H4, TGFB1, PXDN, GLRX3, SERPINH1, RDX, UBE2K, RRP15, CCT5, SGTB, DPYSL3, GFPT1, SEC24D, LIMA1, SRP54, RTRAF, YIPF5, UCHL1, EIF2S2, UBE2J1, SCAF11, FAM3C, RAP1GDS1, KPNA3, SLC3A2, LGMN, MTHFD2, PCK2, SERBP1, RCN3, EMC7, RPS6, DDX21, CKAP4, PDIA6, SYNCRIP, FKBP2, BLMH, ENO1, COL7A1, COL6A3, ATP6V1E1, NRBF2, FKBP14, SERPINE1, TPM1, HSPA9, RPN2, CANX, UBE2M, EIF3B, EPHB2, ELN, EBNA1BP2, NME1, COL1A2, IKBIP, TM9SF3, GOPC, COL16A1, LMCD1, NUCB2, PRKAR2A, RPS14, FHL3, PAWR, AGPS, YWHAG, SHMT2, ACLY, MAP7D1, PLOD3, ITGA11, PLXDC2, BGN, PPP1R14B, LMAN1, SLC1A4, PPIB, GLS, TGFBI, CDH2, SPECC1, CTPS1, MYL9, FERMT2, UAP1, TAGLN, PSMA3, YARS1, UGGT1, TCEA1, PGM3, G3BP1, SNF8, SEC63, HM13, CTIF, PLAA, PYCR1, PDLIM4, CNN3, SPARC, BCAT1, TUBB6, HSPA5, COL3A1, DLG1, LMO7, COL1A1, CYCS, PRDX4, COPB1, ALDH1L2, NTM, VAPA, TNS1, SSR1, SRM, ABHD10, P4HB, ASNS, HSP90B1
Column: jciinsight-8-167566-s087.xlsx-Group_1-Unnamed_2
Caption: Supplemental data set 5

Genes (68): THBS2, PRDX6, SSR3, SBDS, MTDH, PLS3, RPL38, ACTN1, PPP3CA, NDUFAF4, FKBP9, MYH9, REXO2, PDGFRB, MTHFD1L, CALD1, TMED10, PSMD11, GALNT2, EIF5, PSMC4, LIMS1, PELO, PAFAH1B2, RSU1, HYOU1, ITGA5, ASCC2, FAM177A1, EEF1B2, NARS1, ARFGAP3, UBA2, ANXA5, PDIA3, PAFAH1B1, PPP1R12A, ETF1, PSAT1, TSG101, YKT6, THBS1, CCN2, UFL1, CBFB, PHGDH, RFLNB, GORASP2, FGF2, ATAD1, BTF3L4, UFM1, GFPT2, TRAP1, RAB2A, SH3PXD2A, CLIC4, RTN3, GMPPA, COPA, FAF2, RAB18, ARF4, PARVA, RALA, KARS1, SEC23A, ABCE1
Column: jciinsight-8-167566-s087.xlsx-Group_2-Unnamed_1; jciinsight-8-167566-s087.xlsx-Group_2-Unnamed_2
Caption: Supplemental data set 5

Genes (80): GOLIM4, ACP1, TMEM59, PRKAA1, GFUS, PDLIM7, PCMT1, FKBP3, PRRC1, PIN1, GOT1, USO1, SRPRB, PSMA5, CSPG4, RPL4, CDC42EP3, BNIP1, SRPRA, PFN1, AVEN, TXNDC12, SRP19, DNAJB11, GPKOW, COL5A2, CCT4, C12orf57, RAB1A, GMPPB, MAPRE1, GABARAPL2, SRA1, VCAN, SLC39A14, ALDH1B1, HERPUD1, SLC7A5, DYNLL1, HSPA13, DNAJB4, CTHRC1, PDLIM5, CDC42EP1, GPX8, MBNL1, FBN1, MARS1, GCLM, CSRP2, SELENOF, MPZL1, MSRB3, COL5A1, SAR1A, UBE2A, HSPB1, FKBP11, MYL6, TMX1, STX18, ARMC6, BAK1, RPL24, FLNB, ADSS2, SDHB, MPST, VTI1B, MANF, SEC61B, CNN1, KLC1, TXNDC9, GLIPR2, RPS18, PSPH, TBC1D10A, NTMT1, TMED9
Column: jciinsight-8-167566-s087.xlsx-Group_3-Unnamed_1
Caption: Supplemental data set 5

Genes (79): PIN1, TMX1, DNAJB4, CSRP2, COL5A2, PRRC1, MBNL1, HERPUD1, SELENOF, SEC61B, TXNDC9, ARMC6, PFN1, GFUS, ALDH1B1, SRPRA, RPL4, CTHRC1, GABARAPL2, ACP1, PRKAA1, TMEM59, TBC1D10A, MANF, GMPPB, SRP19, DNAJB11, USO1, TMED9, DYNLL1, VCAN, SRPRB, SLC39A14, TXNDC12, GLIPR2, SRA1, PSMA5, GOT1, PSPH, STX18, FKBP3, RPS18, MYL6, GCLM, GPKOW, GPX8, MAPRE1, BAK1, CCT4, GOLIM4, AVEN, VTI1B, FBN1, NTMT1, C12orf57, SDHB, KLC1, UBE2A, PDLIM5, FKBP11, MPST, COL5A1, PCMT1, SLC7A5, MPZL1, HSPB1, MSRB3, PDLIM7, SAR1A, FLNB, CSPG4, RPL24, ADSS2, BNIP1, CDC42EP1, HSPA13, CNN1, RAB1A, CDC42EP3
Column: jciinsight-8-167566-s087.xlsx-Group_3-Unnamed_2
Caption: Supplemental data set 5

Genes (181): OPTN, DYNC1LI2, LAMA1, RPL32, TSC22D2, UPF1, RBM39, PSMB7, ITGAV, ACIN1, SSU72, USE1, PPM1G, HGH1, SPART, RSL1D1, CCNDBP1, LAMP1, OLA1, NEDD8, CAPRIN1, TSSC4, SAR1B, ABRAXAS2, NRDC, FAM50A, UBXN1, SETD7, CNN2, PDCD6IP, TMED4, RALY, ANXA7, RABEP1, LUZP1, SYAP1, RAB3GAP1, PPP6R3, ENG, GPALPP1, PSMC1, VAPB, DDAH2, HDAC1, EIF4B, HBS1L, TGOLN2, LRRFIP1, HSP90AB1, CLINT1, TJP1, RECQL, DNM1L, TMED1, OCIAD1, NUCLEOLIN, CSDE1, PSMA2, CDC37, BSG, NECTIN2, ZEB1, TOM1, PSMD2, THRAP3, BTN2A2, SAMM50, DDX3X, YWHAB, RANGAP1, PSMD13, NEXN, ACOX1, ZC3H15, CDC34, CDC50A, PPP2R2A, NDUFS6, EIF2S3, CCDC86, DUSP3, PRRC2A, STIP1, RPL27A, EIF2A, ATP6V1F, HSPA4, ACP2, EIF6, G3BP2, DRAP1, PSME3, DDRGK1, EIF4G1, LEMD2, ATP5PB, HOOK3, DDX5, YAF2, COPE, CLPTM1, RPS20, STX7, CCT6A, HERC4, RCC1, RPL12, PDCL, RPS5, STAU1, DNAJA2, COPS4, PRDX1, HYI, CCT8, STIM1, SH3GL1, ETFA, ARFGAP2, DARS1, UFD1, PSMD4, TMF1, GDI1, RAB21, SND1, TUBA1A, ALDOA, PSMC6, PSMA6, BORCS5, P3H3, EIF3K, PSMC3, PACSIN2, RPL35, MAGED2, UBE2Z, REEP5, PRDX5, SNW1, PGLS, ILF3, EIF3G, EEF1G, TUBB3, SSB, REPS1, FAM114A1, GOLGA4, PRNP, BASP1, CLTA, METAP2, GRPEL1, CTNNA1, KTN1, BZW2, PTGES3, ZC3HAV1, PARK7, PEA15, ARHGAP1, ESYT1, CHMP2A, RBMS1, CSDC2, USP7, OS9, LMAN2, PSMC5, TRIP4, SUGT1, GCN1, LAMC1, NHERF2, SPOPL, ATL3, KPNA1, CDV3, SEC31A
Column: jciinsight-8-167566-s087.xlsx-Group_4-Unnamed_1; jciinsight-8-167566-s087.xlsx-Group_4-Unnamed_2
Caption: Supplemental data set 5

Paper: PMC10132153 (part 4 of 5)
